Paper: PMC9274187
Gene lists read by software from the paper's tables and supplementary files (Rummagene). Names were converted to human gene symbols, whatever the organism studied; row order is not kept.

Column: 12964_2022_922_MOESM2_ESM.docx-0-Gene_name
Caption: using oligo (dT) primers with a a RevertAid First Strand cDNA Synthesis Kit (Cat# K**1**)  Additional file 1. Supplementary Figures (Figure S1–S4) and Table 1
Genes (5): GAPDH, IFIT1, IFIT2, IFNB1, MAVS
